Paper: PMC10587638
Gene lists read by software from the paper's tables and supplementary files (Rummagene). Names were converted to human gene symbols, whatever the organism studied; row order is not kept.

Column: mmc7.xlsx-target-gga-miR-126-3p-genes_ex-Unnamed_8
Genes (94): ADAM22 ADD2 AK9 AKNA AMER1 AMMECR1 ANKRD40 ARL6IP4 ATP8A2 BARHL1 BCL9L BRINP2 BSND BSX C11orf24 CBARP CDCP2 CDKN2C CELSR1 CHKA CLDN4 CNPY3 CSMD2 CTNNA3 CYB561D2 DCLK1 DENND1B DLG5 EFCAB10 EGR3 EYA1 FAM124B FRMD6 G6PC1 GMIP GPC3 HMGCS1 HOXD10 KBTBD12 LHFPL2 LHX3 LRRN4 LSM8 LYPD1 MANBA MAPKAPK2 MCFD2 METTL21C MSI2 NPL NPNT NPPC NPTN OTOP2 PAK3 PARD3B PCDH19 PCSK7 PDF PLXNB2 PNPLA2 PRKAR2B PROCA1 PROM1 RAB11FIP1 RAD51B RAPGEF1 RBFOX2 RNF152 SCNN1D SDR42E1 SEMA4G SKIDA1 SLC22A23 SLC35A3 SLC35A4 SLC4A2 SLITRK1 SNTB1 SPHK1 SSPN SYDE1 TACR2 TELO2 TLX1 TM9SF2 TMEM163 TSHZ2 TTC34 UBXN7 XKR6 XYLT1 ZNF385A ZNF395

Column: mmc7.xlsx-target-gga-miR-302c-5p-genes_ex-Unnamed_8
Genes (1651): ABCA13 ABCG1 ABCG8 ABHD17C ABHD5 ABL1 ACADSB ACER3 ACKR3 ACOX1 ACSBG1 ACSL3 ACSM5 ACSS1 ACSS2 ACTL7A ADA2 ADAM28 ADAMTS20 ADAMTSL1 ADAT1 ADGRF4 ADGRG2 ADGRL3 ADHFE1 ADPGK ADRA2C AEBP2 AFF4 AGBL4 AGGF1 AGK AGMO AGPS AGTPBP1 AGTR2 AHCTF1 AHR AHRR AKAP11 AKAP6 AKIRIN2 AKR1E2 AKT3 ALDH1A3 ALG12 ALKAL2 ALKBH3 AMMECR1 AMOT ANAPC10 ANAPC7 ANGEL1 ANGPT1 ANGPTL5 ANGPTL7 ANKFN1 ANKFY1 ANKRD27 ANKRD34B ANKRD40 ANKRD44 ANKRD46 ANKZF1 ANO3 ANP32B ANP32E ANTXRL AOAH AP2A2 AP3M1 AP4E1 APBB2 APCDD1 APIP APLF APPL1 APPL2 ARAP2 ARFIP1 ARHGAP24 ARHGAP28 ARHGAP42 ARHGEF18 ARHGEF5 ARID1B ARIH2 ARL14EPL ARL3 ARL5A ARL6 ARL8B ARPP19 ARRDC4 ARSK ARV1 ASAP1 ASIC5 ASPH ASPNAT ASXL2 ASZ1 ATAD5 ATE1 ATF7IP ATG5 ATMIN ATP10B ATP11A ATP11B ATP13A3 ATP1B3 ATP23 ATP2A2 ATP2B2 ATP5F1E ATP5ME ATP6V1H ATP8A2 ATP8B4 ATPSCKMT ATRNL1 ATXN10 AUH AVL9 B3GALT2 B3GALT5 B3GAT1 B3GNT5 B3GNT9 B4GALT6 BACE2 BACH1 BACH2 BBOX1 BBS12 BBS4 BBS9 BBX BCAR3 BCAT1 BCL2 BCL2L14 BCLAF1 BCO1 BCR BEND4 BFSP1 BHLHE40 BHLHE41 BICD1 BICDL1 BMP2K BMPR1B BNC2 BOLL BORA BORCS7 BPGM BPHL BRAF BRCA1 BRD1 BRD9 BRF1 BRMS1L BTAF1 BTBD6 BTBD8 C10orf67 C12orf75 C1GALT1 C1QL3 CA13 CA5A CA6 CAAP1 CACNA2D1 CACNB2 CACNB4 CADM2 CALHM6 CAND1 CAP2 CAPN3 CAPN5 CAPN9 CAPS2 CARF CASP10 CBFB CBLB CBX3 CCBE1 CCDC102B CCDC112 CCDC127 CCDC138 CCDC141 CCDC148 CCDC178 CCDC186 CCDC3 CCDC39 CCDC88A CCN1 CCNC CCND2 CCNT2 CCP110 CCPG1 CCR2 CCSER1 CCSER2 CD36 CD99L2 CDADC1 CDC123 CDC42BPA CDC73 CDH8 CDH9 CDK14 CDK9 CDPF1 CEBPG CELF1 CENPW CEP128 CEP135 CEP192 CEP43 CEP55 CFL2 CGAS CH25H CHAC2 CHAF1B CHAMP1 CHD6 CHD9 CHIC2 CHN2 CHORDC1 CHRNB3 CHST11 CHSY1 CIAPIN1 CILK1 CIPC CIRSR CKAP2 CKAP5 CLASP1 CLCN1 CLDN1 CLDN18 CLDN8 CLEC16A CLPTM1L CLPX CLTCL1 CLVS2 CLYBL CMBL CNDP1 CNKSR2 CNOT6 CNOT6L CNRIP1 CNTNAP2 CNTNAP4 CNTNAP5 CNTRL COA5 COBL COBLL1 COG6 COL12A1 COL15A1 COL19A1 COL22A1 COL25A1 COL4A3 COMMD10 COMTD1 COX19 CPEB2 CPEB4 CPLX1 CPNE3 CPOX CPPED1 CPSF2 CPSF6 CRADD CRAT CREB5 CREBL2 CREG2 CRNKL1 CRYM CRYZ CSF2RB CSMD1 CTBS CTCF CTHRC1 CTNND2 CTNS CUL2 CXADR CXCL14 CYBRD1 CYLD CYYR1 DAGLA DAZL DCAF12 DCAF6 DCAF8 DCLK1 DCLK3 DCP1A DCUN1D4 DCX DDC DDX21 DDX3X DDX60 DENND4A DENND5A DERL2 DFFB DGKE DGKH DGKI DHX35 DHX37 DIAPH2 DISC1 DLGAP2 DLL4 DMAP1 DMXL2 DNAJA1 DNAJB14 DNAJC11 DNAJC7 DNM1L DNM3 DNTT DOCK10 DOCK7 DOCK8 DOK6 DPF3 DPH5 DPP10 DPT DPY19L4 DRD5 DSC1 DSG4 DUSP22 DUSP4 DUSP7 DYM DYNC1LI2 DYNLT3 DZIP1 E4F1 EAF2 EBF3 ECSCR ECT2 EDARADD EDEM3 EDF1 EDNRA EEF1A2 EEF1AKMT1 EEFSEC EEIG2 EFCAB11 EFR3A EGLN3 EHD3 EIF1AY EIF3B EIF4A2 ELAVL1 ELAVL4 ELL2 ELMO3 ELOVL4 ELOVL6 ELOVL7 EMB EMP2 ENAH ENPP3 EPAS1 EPB41 EPB41L4B EPHA4 EPHA5 EPHA6 EPHA7 EPM2A EPS15 ERBIN ERC1 ERC2 ERCC6 ERG ERGIC2 ERLIN2 ERO1B ERRFI1 ESYT2 ETNK1 EVA1A EVI2A EXOC2 EXOC6B EXPH5 EXTL2 EYA2 F2R F2RL1 FAM110C FAM120B FAM124A FAM135A FAM162B FAM168B FAM171B FAM174C FAM199X FAM204A FAM20A FAM20B FAM217B FAM219A FAM221A FAM3B FAM3C FAR1 FARP1 FAS FAT1 FAT3 FAT4 FBLN2 FBXL17 FBXL3 FBXL4 FBXL7 FBXO33 FBXO39 FBXO4 FBXW4 FDX2 FEM1A FER FEZF2 FGD3 FGF13 FGF14 FGF5 FGFR2 FGFR3 FGFRL1 FHL1 FHOD3 FIGN FKBP14 FKBP4 FKBP9 FLNB FLRT3 FMR1 FN3K FN3KRP FOXE3 FOXI2 FOXK1 FOXM1 FOXN3 FOXO4 FREM1 FRMD4A FRRS1L FRS2 FRY FSBP FSIP1 FUT9 FXR1 FXYD6 FZD6 G3BP1 G6PC2 GAB3 GABARAPL2 GABRA2 GABRD GABRG1 GADL1 GALK2 GALNT4 GALNT9 GAN GAPVD1 GAREM1 GAS2L3 GAS7 GATD1 GATM GCNT1 GDF10 GEN1 GFOD1 GFPT1 GFRAL GGA3 GGH GGT5 GID4 GINS1 GINS3 GLDC GLI3 GLS GNA12 GNAO1 GNB1L GNB4 GNG4 GOLPH3 GOLT1B GOPC GOSR2 GPBP1L1 GPC2 GPC5 GPC6 GPM6A GPR12 GPR132 GPR141 GPR180 GPR52 GPR63 GPR78 GPRC5B GRAMD1B GREB1L GRHL2 GRIA1 GRIA4 GRID2 GRIP1 GRK5 GRK7 GRM1 GRM7 GSG1L2 GSN GSPT1 GTF2A1 GTF2H5 GTF3C4 GTPBP10 GUCA1C GUCD1 GUCY1A2 GUCY1B1 GYG2 H3-3B HACD2 HAPLN1 HAPSTR1 HAUS6 HAVCR1 HCFC2 HDAC11 HDAC2 HDAC9 HEATR3 HEATR5B HECW1 HERC1 HEY1 HEY2 HFM1 HGF HIC2 HIF1A HIF1AN HINT3 HMGCR HMMR HNMT HNRNPA2B1 HNRNPDL HNRNPH2 HNRNPLL HNRNPR HOOK1 HOOK3 HOXD9 HPS3 HRH1 HS6ST3 HSD17B2 HSF5 HSPA12A HSPA13 HTATSF1 HTR1E HTR5A HTR6 HUNK HYPK IFT20 IFT80 IGDCC3 IGSF10 IGSF5 IGSF9B IKZF5 IL17RA IL18 IL18R1 IL1RAPL1 IL1RAPL2 IL20RB IL6 IL6ST IMMP2L INO80D INPP5D INPP5E INSIG2 INSYN2B INTS2 IPCEF1 IPPK IQGAP3 IRAK4 IRS2 ISCA2 ISCU ITCH ITGA11 ITGB8 ITPR2 ITPRID2 ITPRIPL2 ITSN1 JADE2 JAKMIP2 JPH1 JPT2 KALRN KANSL1L KAT2B KAT6A KBTBD3 KCNA6 KCND2 KCNG2 KCNH1 KCNH5 KCNJ16 KCNJ8 KCNK13 KCNK16 KCNMA1 KCNQ1 KCNQ2 KCNQ3 KCNQ5 KCNS2 KCNS3 KCNT2 KCTD10 KCTD20 KCTD5 KCTD8 KDM1B KDM3A KEL KIAA0319L KIAA0825 KIAA0930 KIAA1958 KIAA2013 KIDINS220 KIF11 KIF13A KIF14 KIF16B KIF18A KIF1A KIF1B KIF23 KIF26B KIF27 KIF3A KIFBP KIT KLC1 KLF13 KLF4 KLF5 KLF6 KLF7 KLF9 KLHL28 KLHL31 KLRD1 KMT2E KMT5A KMT5B KPNA5 KRAS LAMA3 LAMB4 LAMP2 LAMP5 LARGE1 LARP4B LARS2 LATS2 LCA5L LCMT2 LCOR LDAF1 LDLRAD3 LEPROT LEPROTL1 LHFPL6 LHX8 LHX9 LIMA1 LIMS2 LIN52 LIN54 LIN7C LIN9 LINGO2 LIPC LIPG LMBRD2 LMTK2 LNPEP LONRF1 LPAR4 LPAR6 LPCAT1 LPIN2 LRATD1 LRBA LRP12 LRPPRC LRRC15 LRRC40 LRRC49 LRRC4C LRRC66 LRRC70 LRRC8D LRRTM1 LRWD1 LSM11 LTN1 LXN LYAR LYRM7 LYRM9 LYSMD2 LZTS3 MACROH2A2 MALRD1 MALSU1 MALT1 MAMDC2 MAN1A1 MAN2A1 MANBA MANSC4 MAP10 MAP2K2 MAP2K4 MAP2K5 MAP3K3 MAP3K4 MAP3K5 MAP3K9 MAP4K4 MAP6 MAP7D3 MAPK1 MAPK10 MAPK13 MARF1 MBLAC2 MBNL1 MBNL3 MC3R MCM3 MCM6 MCU MEAK7 MED13 MED27 MED28 MEF2C MEGF9 MEIS2 METTL15 METTL16 MFAP5 MFNG MFSD11 MGA MIA2 MIB1 MICAL3 MID1 MIDEAS MIF4GD MINDY3 MKKS MLLT10 MLXIP MMP17 MMP24 MMUT MOB4 MOK MPC1 MPP3 MPP7 MPPE1 MPPED1 MPZL1 MRPL20 MRPL32 MRPS17 MRS2 MRTFA MRTFB MSANTD3 MSI2 MSL2 MSL3 MSRB3 MTA3 MTFR1 MTHFS MTMR10 MTMR6 MTMR8 MTPN MTRR MUC1 MXD4 MXRA5 MYBPC3 MYCT1 MYO16 MYO1B MYO1E MYO3B MYPN N4BP2 NAALADL2 NAF1 NAGPA NAMPT NAPG NARF NAT9 NAV2 NCBP3 NCEH1 NCOA3 NDFIP1 NDRG1 NDST4 NDUFAF4 NDUFB2 NDUFS4 NDUFS6 NDUFV2 NEDD1 NEIL3 NEK10 NEK4 NELFA NELFCD NEMP2 NFATC1 NFATC3 NFIB NFKBIA NFKBIZ NFRKB NFXL1 NFYA NHLRC2 NINJ1 NIPAL3 NKAIN4 NKD1 NKTR NKX3-2 NLK NMRK1 NOBOX NOC3L NOD1 NOL4 NOM1 NOMO3 NOX4 NPAS3 NPEPL1 NPR1 NPY2R NR2C2 NR5A2 NRP2 NRXN1 NRXN3 NSD3 NSMF NSUN3 NT5M NTRK2 NUDCD2 NUDT12 NUF2 NUP153 NYAP2 OC90 OGFRL1 ONECUT2 OPRM1 ORAI1 ORC5 ORC6 ORMDL3 OSBPL11 OSBPL2 OSBPL3 OSBPL6 OSMR OSR2 OSTM1 OTOG OTUD7A OVCH2 P4HA2 PABIR2 PAFAH1B2 PAIP1 PAK2 PAK3 PAK5 PALM2AKAP2 PAN3 PANK4 PANX1 PAPOLA PAPPA PARD3 PARP9 PAWR PAXBP1 PAXIP1 PBLD PCARE PCBP2 PCCA PCDH11X PCDH19 PCDH7 PCDH9 PCF11 PCGF5 PCNT PCSK1 PDCD6IP PDCL PDE12 PDE1A PDE1C PDE3A PDE4B PDE5A PDE6H PDGFC PDGFRB PDHX PDIA5 PDIK1L PDLIM5 PDZRN3 PDZRN4 PELI1 PELO PEX11A PEX26 PEX5 PFKFB3 PFN2 PGAP1 PGLS PGR PGRMC1 PHF21B PHF3 PHLDB2 PHLPP2 PHOSPHO2 PHTF2 PHYHIPL PID1 PIEZO2 PIGF PIGG PIGU PIGZ PIK3C2G PIK3C3 PIMREG PIP4K2A PITPNC1 PITPNM3 PJA2 PKD1 PKD2L1 PKHD1 PKIG PKN2 PKP1 PLA2G4F PLA2R1 PLAG1 PLCH2 PLCXD3 PLD4 PLD5 PLEKHA7 PLEKHD1 PLEKHF2 PLEKHG7 PLEKHH1 PLEKHO2 PLIN2 PLIN3 PLOD1 PLPP4 PLPPR5 PLS1 PLXNB1 PLXND1 PMM2 PMS2 PNPLA2 PNPLA3 PNPLA8 PNRC1 POC1B POF1B POLR3G POU1F1 POU2F1 PPA2 PPARA PPFIBP1 PPFIBP2 PPIF PPIP5K1 PPM1A PPM1E PPM1F PPM1K PPM1L PPP1R3C PPP1R9A PPP2R2A PPP2R5C PPP6R3 PRDM11 PREPL PREX2 PRKAA1 PRKACB PRKD1 PRKDC PRKG1 PRKX PRLR PRMT8 PROK2 PROX2 PRPF4 PRR14L PRRC2B PRSS35 PRTFDC1 PRTG PSAT1 PSME3 PSME4 PSPC1 PTCH1 PTGR1 PTHLH PTPN11 PTPN12 PTPN13 PTPN14 PTPN2 PTPN21 PTPN3 PTPRD PTPRF PTPRG PTPRM PTPRN2 PTS PTTG1IP PURG PXDN PYROXD1 QKI QTMAN RAB14 RAB22A RAB28 RAB30 RAB33B RAB39A RAB43 RAB7A RAD51B RAD54L RALGPS1 RALGPS2 RAP1B RARS2 RASEF RASGEF1C RB1CC1 RBM24 RBM44 RBMS3 RBMX RBP1 RBPMS2 RBSN RC3H1 RC3H2 RCBTB2 RCN2 RCOR1 RCSD1 RECK REEP2 REEP3 RELL1 REST RET RFESD RFFL RFX3 RFX4 RFX7 RGMB RGS12 RGS7 RGS7BP RHBDD1 RHEB RHOJ RHOT1 RHPN1 RHPN2 RIC1 RIMKLB RIMS4 RIPK1 RIPOR3 RIT2 RLF RLIM RNASEH2B RNASET2 RNF103 RNF130 RNF141 RNF144A RNF144B RNF150 RNF151 RNF169 RNF180 RNF19A RNF2 RNF217 RNGTT RNPC3 RO60 ROBO2 RPA3 RPAP1 RPAP2 RPP40 RPS6KA3 RPS6KA5 RRM1 RSF1 RSL24D1 RSPO1 RTF1 RTTN RUBCNL RUFY2 RUNDC3B RUNX1 RXFP3 RYBP SACK1B SACM1L SALL1 SALL3 SAMD12 SAMD13 SAMD4A SAMD8 SAMTOR SAR1B SARAF SBF2 SBNO2 SCAI SCIN SCML2 SCN1A SCN2A SCN8A SCNN1A SCNN1D SCYL2 SDE2 SDF2L1 SEC23IP SEC31A SEC61A2 SEC62 SEH1L SEL1L SELENOF SELENON SEMA3D SEMA5B SENP6 SEPSECS SERAC1 SERPINE2 SERTAD4 SET SETD6 SETMAR SF3B1 SFPQ SFR1 SFT2D2 SGCD SGF29 SGMS2 SGTA SH2D2A SH3KBP1 SH3RF1 SH3TC2 SHPRH SHQ1 SHROOM2 SIK1 SIM2 SIPA1L2 SKA2 SKI SLC10A2 SLC12A9 SLC13A1 SLC13A4 SLC16A7 SLC18A1 SLC18A2 SLC1A4 SLC24A2 SLC24A3 SLC25A19 SLC25A20 SLC25A29 SLC25A3 SLC25A38 SLC25A43 SLC26A3 SLC30A10 SLC30A6 SLC30A7 SLC30A8 SLC30A9 SLC35A5 SLC35F5 SLC38A1 SLC38A12 SLC38A2 SLC38A6 SLC39A10 SLC39A9 SLC40A1 SLC43A2 SLC44A1 SLC45A4 SLC46A2 SLC4A10 SLC4A4 SLC4A8 SLC5A3 SLC6A11 SLC6A2 SLC6A5 SLC6A6 SLC7A10 SLC7A2 SLC9A3 SLC9B2 SLCO5A1 SLITRK2 SLITRK4 SLITRK6 SLTM SMARCD3 SMCR8 SMIM14 SMIM15 SMIM28 SMNDC1 SMOC2 SMTNL2 SMYD3 SNAP23 SNAP91 SNTG1 SNTG2 SNX8 SOCS6 SOS1 SOWAHC SOX5 SOX6 SP3 SPAG6 SPAST SPATA22 SPECC1L SPIC SPOP SPPL2A SPPL2B SPRED1 SPRY1 SPTBN1 SPTLC1 SPTY2D1 SREK1 SRP9 SRSF2 SSPN ST3GAL5 ST6GALNAC3 ST8SIA5 STAM STEAP2 STIM2 STK17A STK17B STK24 STK32B STK38L STOML3 STON2 STRBP STRN STS STX11 STX16 STXBP5L SUCLA2 SUGP2 SUGT1 SULF1 SUMF1 SUPT7L SURF2 SURF4 SUSD4 SV2C SYBU SYN2 SYNE1 SYNE3 SYNJ1 SYNRG SYPL1 SYTL5 SZT2 TAAR1 TAB2 TAFA1 TAMM41 TAOK1 TAOK3 TASOR2 TASP1 TAX1BP1 TBC1D22A TBC1D23 TBC1D24 TBC1D4 TBC1D5 TBC1D9 TBCK TBK1 TBL1XR1 TBXAS1 TCEA1 TCERG1 TCF12 TCHH TCP11L2 TEAD1 TEAD3 TECRL TERT TET1 TEX9 TFAP2A TFAP2B TFDP1 TGDS TGIF2 THAP1 THBS2 THEMIS THSD7A TIMM17A TIPRL TK2 TLK2 TLR5 TM2D1 TM6SF1 TM7SF3 TM9SF2 TMBIM4 TMED8 TMEM106B TMEM126A TMEM129 TMEM144 TMEM161B TMEM164 TMEM181 TMEM200A TMEM237 TMEM242 TMEM248 TMEM273 TMEM33 TMEM38A TMEM45A TMEM47 TMEM59 TMEM64 TMLHE TMOD2 TMTC2 TMTC4 TNFAIP1 TNFRSF4 TNFSF11 TNPO1 TOLLIP TOPAZ1 TOR1AIP2 TOR3A TPGS2 TPH1 TPH2 TPK1 TRAF3 TRAK2 TRAPPC9 TRIM2 TRIM32 TRIQK TRMT2A TRMT6 TRMT9B TRNAU1AP TRPC4 TRPM1 TRPM5 TRPS1 TRRAP TSC1 TSHB TSHZ1 TSPAN12 TSPAN14 TSPAN2 TSPAN4 TSPAN5 TSTD2 TSTD3P TTBK1 TTC34 TTC38 TTC39C TTC4 TTC6 TTC8 TTK TTLL2 TUBB2A TUT7 TWF1 TXLNG UBA5 UBAC1 UBE2E3 UBE2F UBE2J1 UBE2K UBE2Q2 UBE2V2 UBE3A UBIAD1 UBN2 UBP1 UBR3 UBR7 UBXN11 UBXN2B UBXN7 UCHL3 UGCG UGT2A1 UNC5D UNKL USP12 USP13 USP38 USP6NL USP7 USP9X UST VAMP2 VAMP7 VAPA VAT1 VAV3 VEZT VGLL1 VHL VMP1 VNN1 VPS13C VPS36 VPS53 VSNL1 VSTM2A VTCN1 WAC WASF3 WBP2NL WDFY1 WDR41 WDR89 WDR91 WDTC1 WEE1 WTIP XAF1 XDH XG XKR4 XPC YME1L1 YPEL1 YWHAH ZBTB1 ZBTB10 ZBTB20 ZBTB24 ZBTB33 ZBTB37 ZBTB38 ZBTB43 ZC2HC1C ZC3H12B ZC3H12C ZCCHC24 ZCCHC4 ZDHHC23 ZFAND4 ZFHX4 ZFP36L1 ZFX ZFYVE1 ZFYVE16 ZFYVE19 ZIC4 ZMAT4 ZMIZ1 ZMPSTE24 ZNF148 ZNF236 ZNF362 ZNF512 ZNF518A ZNF608 ZNF648 ZNF654 ZNF800 ZNRF2 ZRANB2 ZRSR2 ZXDC

Column: mmc7.xlsx-target-gga-miR-429-3p-genes_exp-Unnamed_8
Genes (2376): A1CF A4GALT AAK1 AAMP AAR2 AATF ABCA2 ABCA4 ABCB10 ABCB11 ABCB9 ABCC1 ABCC5 ABCC6 ABCC8 ABCC9 ABCE1 ABCG5 ABHD10 ABHD17B ABHD18 ABHD2 ABI2 ABL2 ABLIM2 ABRA ACAP2 ACAP3 ACCSL ACER3 ACKR3 ACOT13 ACP3 ACSS1 ACTG1 ACTR3 ACTR8 ADA ADA2 ADAM22 ADAM23 ADAMTS2 ADAMTS3 ADAMTS5 ADAMTS6 ADAMTSL3 ADARB2 ADAT1 ADCY2 ADCY7 ADCYAP1R1 ADD3 ADGB ADGRA2 ADGRD1 ADGRG6 ADIPOR2 ADNP ADPGK ADRA1A ADRA1B ADRA1D ADRA2A ADRA2C ADSS1 AFF2 AFF3 AFF4 AFG1L AFP AGAP1 AGBL1 AGFG1 AGO1 AGO3 AGPAT4 AGPAT5 AGPS AGT AHCTF1 AHRR AKAP17A AKAP7 AKT3 ALDH6A1 ALG12 ALG5 ALPK2 ALS2 AMER2 AMFR AMN1 AMOT AMOTL1 AMPD3 AMY1A ANAPC10 ANAPC13 ANAPC4 ANGEL1 ANGPT2 ANK3 ANKDD1A ANKFY1 ANKHD1 ANKRD1 ANKRD27 ANKRD44 ANKRD50 ANKRD55 ANKRD6 ANKS1A ANKS3 ANKS6 ANLN ANO3 AOAH AP1M1 AP1S2 AP2A2 AP3M2 AP3S1 AP4E1 APC APELA APIP APOOL AQP4 AQP9 ARAP2 ARFGEF2 ARGLU1 ARHGAP1 ARHGAP12 ARHGAP17 ARHGAP18 ARHGAP24 ARHGAP42 ARHGAP6 ARHGAP8 ARHGDIA ARHGEF10 ARHGEF3 ARHGEF33 ARHGEF5 ARHGEF7 ARHGEF9 ARID4B ARIH1 ARL14EP ARL15 ARL2BP ARL4C ARL5B ARL6IP5 ARL8B ARL9 ARMC1 ARMC10 ARNT2 ARPC2 ARRDC3 ARSB ARSJ ART4 ASAP1 ASB1 ASB13 ASB4 ASF1A ASH1L ASPG ASPNAT ASRGL1 ASTN1 ASXL1 ASXL2 ASXL3 ATAD2B ATE1 ATF7IP ATG10 ATG7 ATM ATMIN ATP1B4 ATP2B4 ATP9B ATPSCKMT ATRNL1 ATXN3 AUH AUTS2 AVL9 B3GALNT1 B3GALNT2 B3GALT1 B3GALT6 B3GNT5 B4GALT5 B4GALT6 BABAM2 BACE2 BACH2 BAK1 BAZ2B BBS12 BBX BCAR3 BCAT1 BCL11B BCLAF1 BCO1 BDKRB1 BEND3 BEND4 BHLHE41 BICC1 BICD1 BICD2 BICRAL BID BIK BIN1 BLOC1S5 BLTP3A BMI1 BMPR1A BMPR2 BNC1 BNIP2 BNIP3L BOLL BORA BORCS8 BPGM BPHL BRD2 BRD3 BRD9 BRF1 BRINP3 BRIP1 BROX BRPF3 BRSK2 BTBD10 BTF3L4 BTRC C12orf75 C14orf132 C1D C1GALT1 C1QTNF3 C1QTNF8 C2CD2 C2CD5 C6orf132 C9orf85 CA10 CA8 CAAP1 CAB39 CACHD1 CACNA1C CACNA2D1 CACNB2 CACNB4 CACUL1 CALCR CALHM1 CALHM3 CALN1 CAMK1D CAMK2D CAMKK2 CAMSAP2 CANX CAP1 CAP2 CAPN6 CAPS2 CARD19 CARF CARHSP1 CARNMT1 CASD1 CASP10 CASP8AP2 CASTOR2 CASZ1 CBFB CBLN1 CBX8 CBY1 CCAR1 CCDC117 CCDC122 CCDC126 CCDC141 CCDC148 CCDC149 CCDC169 CCDC171 CCDC178 CCDC39 CCDC50 CCDC59 CCDC82 CCDC83 CCDC85C CCKAR CCL4 CCND2 CCNE2 CCNG1 CCNG2 CCNI2 CCNJ CCNT2 CCR2 CCR5 CCSER1 CCSER2 CD109 CD200R1 CD200R1L CD226 CD24 CD7 CD99L2 CDAN1 CDC14B CDC16 CDC20 CDC27 CDC37L1 CDC42 CDC42SE2 CDCA2 CDCA7 CDCP1 CDH10 CDH19 CDH4 CDH6 CDH9 CDIP1 CDK17 CDK5RAP2 CDK6 CDKL2 CDKL5 CDKN1B CDKN2B CDR2 CDR2L CDYL CDYL2 CELF1 CELF4 CENPU CENPX CEP120 CEP135 CEP19 CEP290 CEP44 CEP55 CEP85L CERS6 CERT1 CETN1 CFAP221 CFAP90 CFL2 CFLAR CGGBP1 CGRRF1 CHAC2 CHCHD7 CHD2 CHD5 CHD6 CHD9 CHIC1 CHMP2B CHMP7 CHN2 CHPF2 CHRM2 CHRNA5 CHRNB3 CHST10 CHST12 CHST2 CHSY3 CIB2 CIITA CILK1 CIPC CKAP4 CLASP1 CLASP2 CLCN1 CLCN5 CLDN12 CLDN20 CLDN8 CLEC16A CLIC5 CLIP2 CLIP4 CLN8 CLTRN CLVS2 CMBL CMC2 CMKLR2 CMPK1 CMTM3 CNEP1R1 CNKSR2 CNN3 CNNM2 CNOT4 CNOT6 CNOT6L CNTD1 CNTFR CNTN3 COA8 COG5 COG6 COL14A1 COL20A1 COL21A1 COL24A1 COL25A1 COL26A1 COL4A3 COL4A4 COL4A5 COLQ COMMD1 COMMD10 COMMD6 COPS8 COQ7 CORO1C CPA2 CPED1 CPNE2 CPNE3 CPNE8 CPPED1 CPT1A CRAT CRB2 CREB1 CREB3L1 CREB5 CREG2 CRIPT CRISPLD1 CRKL CRLF3 CRPPA CRY2 CSE1L CSMD1 CTDSPL CTDSPL2 CTIF CTNND2 CTSZ CUL5 CUTC CUX1 CXCL12 CYB5R3 CYBRD1 CYP19A1 CYP26A1 CYP27C1 CYRIA CYRIB CYSLTR2 CYTH1 CYTH3 DAAM2 DAB1 DACH1 DACH2 DARS2 DCAF7 DCBLD1 DCDC1 DCDC2 DCHS2 DCLRE1B DCP2 DCPH1 DCTD DCUN1D1 DCUN1D2 DCUN1D4 DCUN1D5 DCX DDAH1 DDHD2 DDO DDX21 DDX3X DEAF1 DEGS2 DEK DENND1B DENND4A DENND4C DENND5A DENND5B DEPDC1B DEPDC7 DESI2 DET1 DEXI DGAT2 DGCR6L DGKE DGKI DGKQ DHX34 DIAPH2 DIXDC1 DLC1 DLG5 DLL4 DMXL1 DNAAF5 DNAH12 DNAH5 DNAJB4 DNAJC12 DNAJC3 DNAL1 DNER DNM1L DNTT DOCK5 DOK6 DPEP2 DPF3 DPH5 DPH6 DPP10 DPP6 DPP7 DPP8 DPY19L1 DPY19L3 DPYD DPYSL2 DRAM2 DST DTL DTNA DUS1L DUS4L DUSP1 DYNC1I1 DYNLT1 DYTN DZIP1 E2F4 E2F7 E4F1 ECM2 EDA EDAR EDEM3 EDN2 EDN3 EDNRB EEA1 EEF1AKMT1 EFR3A EGF EGFL7 EGLN1 EHD4 EIF1B EIF2S1 EIF3F EIF4E EIF4E2 EIF4G3 EIF4H EIF5A2 EIF5B EIPR1 ELAC2 ELAVL2 ELF2 ELF5 ELK3 ELL2 ELOA ELOVL4 EMC7 EMC8 EME2 EMILIN2 EML5 EMSY ENAH ENTPD1 EPB41 EPB41L4A EPHA3 EPHA4 EPHA5 EPHA6 EPHA7 EPHB2 EPM2A EPS8 EPYC ERAP1 ERBB4 ERC2 ERCC4 ERCC8 ERG ERGIC2 ERICH3 ERLIN2 ERMP1 ERN1 ERN2 ERP29 ERRFI1 ESR2 ETAA1 ETS1 EVC EVC2 EVI5 EXOC3L4 EXPH5 EYA2 F11 F2R FADD FADS1 FAF1 FAM107A FAM110C FAM124B FAM135A FAM135B FAM149B1 FAM151B FAM162A FAM162B FAM169A FAM171B FAM177A1 FAM217B FAM219A FAM234B FAM3B FAM3C FAM78A FAM81A FAM89A FAM91A1 FANCC FAR1 FAR2 FARP1 FASN FAT1 FAT3 FAXC FBLN5 FBP2 FBXL17 FBXL3 FBXL4 FBXL7 FBXO30 FBXO31 FBXO33 FBXW11 FBXW2 FBXW7 FER FEZ2 FEZF2 FGD4 FGD5 FGF14 FGF6 FGF7 FGFR2 FGL1 FGL2 FHIP2A FHL2 FHOD3 FICD FIGN FIGNL2 FILIP1 FKBP10 FKBP14 FLI1 FLRT2 FLT3 FLT4 FLVCR1 FMN1 FMNL2 FMR1 FN1 FN3KRP FNBP1 FNDC10 FNDC3B FNIP2 FOSL2 FOXF1 FOXF2 FOXG1 FOXJ2 FOXK1 FOXN3 FOXO1 FOXP1 FRMD1 FRMD3 FRMD4B FRMPD2 FRRS1 FRRS1L FRS2 FUBP1 FUBP3 FXN FXR1 FYB1 G2E3 G6PC1 G6PC2 GABBR2 GABRA2 GABRA4 GABRA5 GABRB3 GABRD GABRG1 GABRR1 GABRR2 GAD1 GAK GALK2 GALNT10 GALNT11 GALNT15 GALNT2 GALNT3 GALNT4 GAN GAPVD1 GARNL3 GAS7 GATAD2A GATD1 GBP1 GCM1 GCN1 GCNA GCOM1 GDAP1 GDAP2 GDF7 GEMIN2 GET1 GET4 GFER GFOD1 GFRA3 GFRA4 GFRAL GGA3 GGCT GGT5 GHR GID8 GIGYF2 GIN1 GINS1 GIT2 GJA8 GJC1 GLB1 GLCCI1 GLDC GLI2 GLI3 GLIPR2 GLIS2 GLIS3 GLO1 GLP2R GLRB GLRX5 GMNC GNA12 GNA14 GNAL GNAQ GNAS GNPTAB GNPTG GNS GOLGA1 GOLGA7 GOPC GOSR2 GPALPP1 GPATCH2 GPATCH2L GPC2 GPC5 GPC6 GPHRB GPLD1 GPM6A GPM6B GPR107 GPR12 GPR132 GPR135 GPR141 GPR155 GPR161 GPR19 GPR52 GPR78 GPR85 GPRIN2 GPRIN3 GPT2 GPX8 GREB1 GREM1 GREM2 GRHL2 GRIA1 GRIA4 GRIN1 GRIN2A GRIN2B GRK5 GRM3 GRM5 GSG1 GSTK1 GTF2A1 GTF2F2 GTF3C3 GTPBP1 GUCA1C GUCD1 GUCY1A1 GUCY1A2 GUF1 GULP1 GUSB H3C13 HACD3 HACL1 HAO1 HAO2 HAPLN1 HAPSTR1 HARBI1 HAUS3 HCCS HDAC4 HDGFL3 HDHD5 HDX HEATR3 HEATR5A HECW2 HEG1 HERC3 HFM1 HHIP HIBCH HIC2 HIF1A HIPK3 HIVEP3 HJURP HLCS HLF HMBOX1 HMCN1 HMGCR HNF1B HNMT HNRNPA2B1 HNRNPA3 HNRNPAB HNRNPD HNRNPDL HNRNPH2 HOMER1 HOOK3 HOXA5 HOXB2 HOXB3 HPGD HRH1 HRH3 HS1BP3 HS3ST1 HS3ST5 HS6ST3 HSD17B2 HSPH1 HTATSF1 HTR4 HVCN1 HYCC1 IBTK ICOSLG IFT140 IFT27 IGDCC3 IGF2 IGF2R IGFALS IGFBP2 IGSF5 IGSF6 IGSF9B IKBIP IKZF2 IL12B IL13RA1 IL17RA IL17REL IL18 IL1RAP IL1RAPL2 IL31RA IL33R IL5RA IL7 ILDR1 IMMP2L IMPA2 IMPG1 IMPG2 INCENP INF2 ING2 INHBA INPP4A INPP5B INPP5E INSIG2 INTS10 INTS2 INVS IPCEF1 IQGAP2 IQSEC1 IRAG1 IRAK4 IRS2 IRS4 ISCA2 ITFG2 ITGA4 ITGA9 ITGB3BP ITGB6 ITGBL1 ITPR2 ITPR3 ITPRIP ITSN2 IVD IVNS1ABP JAG2 JAKMIP2 JAKMIP3 JAZF1 JCAD JKAMP JMJD1C JMJD4 JUN KALRN KANK1 KBTBD11 KBTBD3 KCNA6 KCNAB1 KCNB1 KCNB2 KCND3 KCNF1 KCNG1 KCNH1 KCNH5 KCNH7 KCNH8 KCNJ1 KCNJ6 KCNK13 KCNK18 KCNK5 KCNN2 KCNQ2 KCNQ3 KCNQ5 KCNS2 KCNT2 KCTD12 KCTD15 KCTD18 KCTD20 KCTD5 KCTD6 KDM1B KDM4A KDM6A KDM7A KDSR KERA KHDRBS1 KIAA0408 KIAA1328 KIAA1958 KIDINS220 KIF13A KIF14 KIF18A KIF1B KIF27 KIF3A KLB KLF12 KLF3 KLF4 KLF6 KLF7 KLF9 KLHDC8B KLHL1 KLHL14 KLHL15 KLHL24 KLHL29 KLHL31 KLHL4 KLHL42 KLHL9 KMT2C KMT2E KMT5A KRAS KREMEN1 KRIT1 KRT80 KYNU LAMA1 LAMB3 LAMC1 LANCL1 LANCL3 LARGE1 LARP1B LARS2 LATS2 LCMT1 LCOR LDAH LDB3 LDLRAD3 LEFTY2 LEPROT LEPROTL1 LFNG LGALSL LGI1 LGR4 LHFPL2 LHFPL6 LIN52 LIN54 LIPA LMAN1 LMBRD2 LNPEP LONP2 LPAR4 LPCAT1 LPGAT1 LPIN1 LPO LPP LRATD1 LRCH1 LRCH2 LRCH3 LRIG3 LRP1B LRP4 LRP6 LRRC17 LRRC27 LRRC30 LRRC42 LRRC49 LRRC4C LRRC66 LRRC7 LRRC8A LRRTM1 LRRTM2 LRRTM3 LRSAM1 LRWD1 LTO1 LYPD2 LYPD6 LYPD6B LYPLA1 LYRM2 LYSMD4 LZTS3 MAD2L1 MAD2L1BP MADD MAEL MAFG MAL2 MALSU1 MAMDC2 MAML2 MAML3 MAN1B1 MAN1C1 MANEA MAOB MAP10 MAP1B MAP2 MAP3K1 MAP3K13 MAP3K21 MAP3K7 MAP3K7CL MAP3K9 MAP4K4 MAP4K5 MAP6 MAP7D3 MAPDA MAPK1 MAPK13 MAPK14 MAPK15 MAPK1IP1L MAPKAPK3 MAPKAPK5 MAPRE1 MARCKS MARF1 MARVELD2 MARVELD3 MAST2 MASTL MAU2 MB21D2 MBD5 MBNL1 MBNL2 MBNL3 MBOAT2 MC3R MCAT MCC MCM6 MCM9 MCOLN2 MDFIC MDH1B MEAK7 MECR MED1 MED13 MED15 MED22 MED28 MEF2C MEGF10 MEIKIN MEIOC MELTF MEOX2 METTL16 METTL4 METTL6 MEX3D MFAP3L MFGE8 MFNG MFSD1 MGA MIB1 MICAL2 MICALL1 MID1 MIEF1 MIF4GD MIIP MIMS2 MINAR1 MIOS MIPOL1 MITD1 MKLN1 MKRN2OS MKX MLLT1 MLXIP MMAA MMADHC MMD MMD2 MMGT1 MMP13 MMP16 MMP23B MMRN2 MMS22L MN1 MOCOS MOG MOK MORC3 MOSPD2 MOV10L1 MPHOSPH6 MPLKIP MPRIP MR1 MRPS6 MRPS7 MRRF MSANTD3 MSN MTA3 MTCL1 MTF2 MTHFS MTHFSD MTIF2 MTMR12 MTMR2 MTMR7 MTMR8 MTPAP MTR MTRF1L MTUS1 MUC13 MVB12B MXD4 MYCN MYCT1 MYH10 MYLK MYLK4 MYO3B MYO6 MYO9A MYOC MYOM3 MYPN MYRIP MYSM1 MYT1 NAALADL2 NAF1 NALCN NALF1 NAMPT NAPB NAPG NAV2 NAV3 NBEAL1 NBN NCAM1 NCAM2 NCBP2 NCEH1 NCKAP5 NCOA2 NCOA3 NCOA5 NCOA6 NCOR2 NCS1 NDST3 NDST4 NDUFA5 NDUFB2 NEDD1 NEDD4 NEK10 NEK2 NEK9 NEO1 NEURL1 NEXMIF NEXN NFAT5 NFATC2 NFIB NFU1 NHLRC3 NHSL1 NIBAN1 NINJ1 NINJ2 NIPAL2 NIT2 NKD1 NKIRAS1 NKTR NKX2-1 NKX3-2 NLGN1 NMBR NMNAT1 NMRK1 NMT2 NOAZFP NOBOX NOC3L NOL10 NOMO3 NOTCH1 NOTCH2 NOVA1 NOX3 NOX4 NPC1 NPRL3 NPY2R NPY4R NPY5R NR0B2 NR3C2 NR5A2 NRARP NRAS NRBF2 NRBP1 NRG1 NRG4 NRIP1 NRIP3 NRK NRXN1 NRXN3 NSRP1 NSUN3 NT5C2 NT5DC3 NTMT2 NTRK2 NTS NUDCD2 NUDT13 NUDT2 NUDT4 NUMB NUP153 NUP210 NUP37 NVL NXNL2 NXPE3 NXPH1 OCSTAMP OGFR OGFRL1 OGN OIT3 OLFML1 OLFML2A ONECUT2 OPHN1 OPN3 OPN5 OPRM1 OPTN ORMDL3 OSBPL6 OSTM1 OTOA OTUD1 OTUD4 OTUD6B OTUD7A P2RY10 P2RY2 PABIR1 PACRGL PACSIN2 PAG1 PAIP2 PAK6 PALMD PAN3 PANK3 PANX2 PAPLN PAPOLA PAPPA PARD3B PARP11 PARP14 PARP8 PARP9 PARPBP PAWR PAX2 PAX6 PAXBP1 PCBD1 PCBP2 PCDH11X PCDH17 PCDH9 PCGF3 PCGF5 PCGF6 PCMTD1 PCMTD2 PCNX1 PCSK1 PCSK5 PCYT1A PDC PDCD1LG2 PDE11A PDE1A PDE5A PDE6C PDE7B PDE8A PDGFRA PDIA5 PDIK1L PDK4 PDLIM5 PDP1 PDP2 PDS5B PDSS1 PDZD2 PEAK1 PELI1 PELI2 PEX5L PGAP4 PGPEP1L PHACTR2 PHACTR3 PHC3 PHF21A PHF21B PHF6 PHLPP2 PHOSPHO1 PHYH PIAS2 PIGA PIGQ PIGV PIGZ PIK3C3 PIK3CG PIK3R1 PIK3R2 PIK3R3 PIKFYVE PINX1 PIP4K2A PIP4K2B PIP4P2 PKD1 PKHD1 PKNOX1 PLA2G15 PLA2G2E PLA2G4B PLAG1 PLAT PLCB1 PLCL1 PLCXD1 PLCXD2 PLD1 PLD4 PLD5 PLEKHA5 PLEKHA7 PLEKHA8 PLEKHB2 PLEKHG7 PLEKHM3 PLPP1 PLPP4 PLPPR1 PLPPR4 PLRG1 PLSCR5 PLXDC2 PLXNA4 PLXNB1 PNPLA2 PNRC2 PODN POGLUT3 POLA1 POLE3 POLN POLQ POMT1 POP5 POPDC3 POU3F2 POU6F1 PPA2 PPARA PPARG PPARGC1A PPFIA1 PPFIA4 PPFIBP2 PPHLN1 PPM1A PPM1B PPM1E PPM1L PPME1 PPP1R13B PPP1R15B PPP1R2 PPP1R3A PPP1R8 PPP2CA PPP2R2A PPP2R5C PPP2R5E PPP4R1 PPP4R2 PPP4R3B PPP6R2 PPP6R3 PPT1 PPTC7 PRADC1 PRDM1 PRDM13 PRDM16 PRELP PREP PREPL PREX1 PREX2 PRIM2 PRIMPOL PRKAB2 PRKACB PRKAR2A PRKCB PRKCI PRKG1 PRKG2 PRKX PRLR PRMT8 PROM1 PROS1 PROSER2 PRP4K PRPS2 PRR11 PRRG1 PRRX1 PRSS35 PRTG PSD3 PSEN1 PSIP1 PSMC3IP PSME4 PSTPIP1 PTAR1 PTBP1 PTBP3 PTCH1 PTCHD1 PTCHD4 PTDSS1 PTEN PTGR2 PTGR3 PTHLH PTPN12 PTPN13 PTPN14 PTPN21 PTPN5 PTPRB PTPRD PTPRM PTPRN2 PTPRT PTPRZ1 PTTG1IP PUM2 PURG PUS10 PXDN QKI QPCT QSER1 RAB11A RAB11FIP2 RAB11FIP3 RAB11FIP4 RAB11FIP5 RAB21 RAB22A RAB30 RAB3C RAB41 RAB43 RAB5A RAB7A RAB8B RABEP1 RABGAP1L RAC1 RAD51B RAI14 RALB RALGPS2 RAMP3 RANBP10 RANBP9 RAP1B RAPGEF1 RAPGEF2 RAPGEF5 RAPH1 RASA2 RASAL2 RASGEF1A RASGEF1B RASGEF1C RASGRF2 RASGRP1 RASSF8 RASSF9 RBBP5 RBFOX1 RBFOX2 RBFOX3 RBL1 RBM12B RBM38 RBM5 RBP1 RC3H1 RC3H2 RCAN1 RCBTB2 RCC2 RCOR1 RCOR3 RD3 RDH10 RECK REEP1 REEP2 REEP3 RELN RERGL REST RETREG1 REV1 RFC3 RFC4 RFLNA RFT1 RFTN2 RFX7 RGL1 RGP1 RGS12 RGS2 RGS6 RGS7BP RGS9BP RHBDL3 RHOA RHOF RHOJ RHOT1 RHOV RIC1 RIMKLB RIMS2 RIPK1 RIPOR3 RIT1 RMDN1 RMDN2 RNASEH2B RND3 RNF10 RNF111 RNF114 RNF13 RNF144B RNF145 RNF149 RNF151 RNF168 RNF170 RNF180 RNF2 RNF217 RNF223 RNF38 RNF43 RNF6 RNMT RO60 ROBO2 ROGDI ROM1 RPAP2 RPIA RPL29 RPS6KA3 RPS6KA5 RPS6KA6 RPS6KB1 RRAD RRN3 RRP7A RSBN1L RSF1 RSL1D1 RSPH14 RSRC2 RTCB RTEL1 RTF1 RTKN2 RTN4 RTTN RUFY2 RUMY1 RUNDC3B RUNX1T1 RUSC2 RWDD3 S1PR1 S1PR3 SACK1B SALL3 SAMD12 SAMTOR SAP30BP SASS6 SAYSD1 SBF2 SBNO1 SBNO2 SCAF8 SCARF2 SCN1A SCNN1D SCOC SCRG1 SCUBE1 SDC2 SDCCAG8 SEC11A SEC14L5 SEC24A SEC24D SEC31B SEC61A1 SEC61A2 SEH1L SEL1L SENP6 SERAC1 SERINC1 SERPIND1 SERPINI1 SERTAD2 SESN1 SESN3 SET SETD5 SF3A1 SFRP1 SFRP4 SGCD SGCE SGIP1 SGPL1 SGTB SH2B3 SH2D4A SH3BP2 SH3D19 SH3PXD2A SH3RF2 SHANK2 SHISA5 SHISA6 SHOC2 SHQ1 SIK1 SIK2 SIKE1 SIM1 SIN3A SIPA1L2 SIRAL1 SIX4 SKI SKOR1 SLC10A7 SLC12A4 SLC12A5 SLC12A7 SLC13A4 SLC15A2 SLC16A1 SLC17A8 SLC18A2 SLC19A3 SLC1A2 SLC1A3 SLC1A4 SLC1A6 SLC22A15 SLC22A16 SLC24A4 SLC25A20 SLC25A42 SLC25A43 SLC26A4 SLC26A8 SLC27A6 SLC29A1 SLC30A10 SLC30A4 SLC30A6 SLC30A9 SLC35A5 SLC35B3 SLC35B4 SLC35D1 SLC35E1 SLC35F1 SLC35G2 SLC38A12 SLC38A2 SLC38A4 SLC38A6 SLC38A7 SLC39A10 SLC39A12 SLC39A14 SLC39A9 SLC40A1 SLC41A2 SLC44A5 SLC45A1 SLC45A4 SLC49A4 SLC4A10 SLC4A4 SLC4A7 SLC5A7 SLC66A2 SLC6A1 SLC6A11 SLC6A15 SLC6A2 SLC6A6 SLC6A9 SLC71A1 SLC7A10 SLC7A14 SLC7A3 SLC7A6OS SLC8A3 SLC9A3 SLC9D1 SLF1 SLIT2 SLITRK1 SLITRK2 SLITRK6 SLK SLTM SMAD5 SMAD9 SMAP1 SMAP2 SMARCA1 SMARCD1 SMARCE1 SMC1B SMCO3 SMO SMPD3 SMPDL3A SMURF1 SMURF2 SNAI2 SNAP25 SNAP29 SNRNP200 SNTG1 SNTG2 SNX10 SNX12 SNX29 SNX5 SNX7 SNX8 SOAT1 SOCS6 SORBS1 SORBS2 SORCS2 SOX1 SOX5 SOX6 SPAG6 SPAG9 SPAST SPATA13 SPATA6 SPATS2L SPECC1L SPEF2 SPG21 SPOPL SPPL2A SPRED1 SPRED2 SPRYD7 SPTY2D1 SREBF1 SRGAP1 SRGAP2 SRM SRRM4 SRSF1 SRSF10 SRSF2 SRSF5 SRSF6 SS18L1 SSBP2 SSNA1 SSPN SSR1 ST18 ST3GAL3 ST6GALNAC3 ST6GALNAC5 STAG2 STAMBP STAP1 STAU1 STEAP2 STIM2 STK11IP STK26 STK38L STKLD1 STN1 STON1 STOX2 STRBP STRN3 STS STT3B STX11 STX12 STX1A SUB1 SUGP2 SULF1 SULF2 SUN2 SUPT20H SURF2 SUV39H2 SUZ12 SV2C SVOPL SWAP70 SYDE1 SYN3 SYNE1 SYNE3 SYNGR1 SYNJ1 SYNJ2BP SYNM SYT1 SYT14 SYT4 SYT9 SYTL5 TAB2 TAB3 TADA2B TAF12 TAF2 TAF3 TAF4 TAFA1 TAFA2 TAFA5 TAL2 TAMM41 TAOK1 TAOK3 TARDBP TASP1 TATDN3 TAX1BP1 TAX1BP3 TBC1D12 TBC1D13 TBC1D22A TBC1D22B TBC1D2B TBC1D32 TBCC TBCEL TBCK TBK1 TBL1X TBL1XR1 TBP TBX1 TBX22 TBXT TCF3 TCF7 TCHH TCP11L1 TCP11L2 TDRP TEAD1 TEC TEK TENM1 TENT4B TERF2 TERT TET1 TEX14 TEX2 TFAP2A TFAP2C TFAP2D TFB1M TFDP2 TFEB TGDS THAP12 THBS1 THEMIS THNSL1 THRB THSD4 THSD7A THUMPD3 TIAL1 TIAM1 TIFA TIMM9 TJAP1 TLCD4 TLDC2 TLN2 TMC1 TMCC1 TMCO1 TMEM106B TMEM120B TMEM131 TMEM132C TMEM132D TMEM135 TMEM144 TMEM14A TMEM150C TMEM161B TMEM163 TMEM164 TMEM167A TMEM168 TMEM174 TMEM181 TMEM196 TMEM200A TMEM229B TMEM255A TMEM263 TMEM33 TMEM38B TMEM41B TMEM59 TMEM64 TMEM65 TMEM68 TMEM71 TMEM81 TMEM86A TMIE TMPRSS5 TMTC2 TMTC3 TMX4 TNFRSF11B TNFRSF13B TNFRSF21 TNFRSF4 TNFSF10 TNFSF11 TNRC6B TOB1 TOGARAM1 TP73 TPBG TPK1 TPM1 TPP2 TPPP TPRN TRABD TRABD2B TRAF3 TRAF6 TRAK2 TRAPPC3L TRAPPC9 TRHDE TRIM2 TRIM32 TRIM71 TRIO TRMT2A TRMT61A TRPC4 TRPC5 TRPC6 TRPM3 TRPM8 TRPV6 TRUB2 TSC2 TSC22D2 TSHZ2 TSPAN19 TSPAN2 TSPAN4 TSPAN5 TSPAN6 TTC21B TTC28 TTC34 TTI1 TTK TTL TTLL1 TTLL5 TULP4 TXNRD2 TXNRD3 U2AF1 UAP1L1 UBAC1 UBAP1 UBASH3A UBE2I UBE2R2 UBE2V1 UBE2V2 UBE2W UBE3D UBIAD1 UBN2 UBR1 UBR2 UBR5 UBXN11 UGP2 ULK1 ULK2 UNC119B UNC5B UNC5D UNK UNKL UQCRB USP12 USP25 USP30 USP38 USP40 USP46 USP50 USP7 UST UTP25 UTRN VAMP1 VAMP2 VAMP4 VANGL1 VASH1 VASH2 VAT1L VAV3 VCAM1 VCAN VCF1 VEZT VGLL3 VGLL4 VIT VMA21 VPS13A VPS37A VPS37C VPS39 VSTM2A VSTM4 VSX2 VTI1A VWA3A WAPL WASF2 WASF3 WASHC3 WBP1L WDFY3 WDPCP WDR11 WDR37 WDR48 WDR82 WDR88 WEE2 WHAMM WIPF1 WNK1 WNT2 WNT9B WRAP73 WRNIP1 WWC3 WWTR1 XCL1 XIAP XIRP1 XKR6 XRN1 XYLB XYLT1 YDJC YEATS2 YIPF5 YME1L1 YOD1 YPEL1 YPEL2 YWHAB YWHAG ZBTB1 ZBTB17 ZBTB20 ZBTB21 ZBTB34 ZBTB37 ZBTB38 ZBTB43 ZBTB5 ZC2HC1A ZC3H12B ZC3H7A ZCCHC24 ZDBF2 ZDHHC15 ZDHHC17 ZDHHC2 ZDHHC7 ZEB1 ZFAND3 ZFPM2 ZFYVE26 ZFYVE28 ZHX1 ZIC3 ZMPSTE24 ZMYM4 ZMYND19 ZMYND8 ZNF148 ZNF254 ZNF292 ZNF341 ZNF385D ZNF423 ZNF488 ZNF507 ZNF518A ZNF532 ZNF536 ZNF541 ZNF608 ZNF648 ZNF652 ZNF654 ZNF711 ZNF750 ZNF827 ZNRF2 ZPBP ZRANB2 ZUP1 ZXDC

Column: mmc7.xlsx-target-gga-miR-181a-3p-genes_ex-Unnamed_8
Genes (209): AAK1 ABCA5 ABHD3 ABHD6 ABL2 ACSL6 AJAP1 ANK2 ANKRD16 APCDD1 ARHGAP10 ATOSB ATP8A2 ATXN1 BCL2L13 BIN3 BORCS6 C2CD2L CADM2 CCDC124 CCDC166 CDH4 CDKN2C CEP55 CERS5 CHFR CILP2 CLDN1 CLPX CREB3L2 CREBRF CTIF DCUN1D3 DEK DKK1 DNAJB14 DNM1 DPP7 DPYSL2 DRGX DVL1 EGFR EHMT1 EIF4G2 EML4 ENTPD8 EOGT EPHA8 ERC1 EYA2 FAM219A FAM76A FBXO7 FCHO2 FCHSD2 FLRT2 FOLH1 G3BP1 GEMIN8 GFOD1 GHDC GLE1 GOSR1 GPC5 GPHRB GPN1 GPR87 GRIA3 GRM7 HMBOX1 HMMR HTR3A ICOSLG IKBKE IL12B INPP5A INSIG1 ISY1 KCNS2 KCNT2 KIF1B KIF3A KLHL24 KLHL3 LEKR1 LPCAT1 LPIN2 LRFN3 LRP12 LRRC49 LSAMP LSM14A LYN LYPD6 LZIC MAEL MAP10 MAP7D2 MARK1 MARK3 MBNL1 MBNL3 MCOLN1 MEX3A MGAT4C MILR1 MKNK1 MN1 MORC2 MPP1 NANP NDST3 NEFH NEK10 NHLRC2 NKIRAS1 NOS1 NR6A1 NRP2 NRXN1 NTRK3 ONECUT3 PAFAH2 PARD3 PBRM1 PER3 PHACTR4 PHC3 PHF3 PHRF1 PIK3CG PLAGL2 PLEKHA1 PLEKHA6 PLEKHF2 POMGNT1 POMT2 PPIL6 PPP1R3B PPP3R1 PRDM11 PRTG PTDSS1 RBM39 RBP5 RC3H2 RENBP RGMB RGS12 RIMS3 RNF146 RNF182 RPA1 RYBP SACK1F SAMHD1 SEMA5B SERP1 SGIP1 SIM2 SLC12A5 SLC2A9 SLC33A1 SLC38A10 SLC39A11 SLC45A3 SLC4A2 SLITRK1 SLK SMIM9 SOS2 SOX5 SPDEF SRGAP1 SSH2 SSTR2 STK40 SYNGR1 SYNGR3 SYT14 TBC1D10A TCP11 TLCD1 TMEM192 TMEM240 TNFRSF13B TOR1A TP73 TRIL TRIM10 TRNAU1AP TSHZ2 TTBK1 TTC28 TTC9 TWSG1 UBE2V2 VDR VIPR1 VPS4B WDR33 XIRP1 XKR6 YIPF4 ZFAND3 ZNF365 ZNF608 ZNF703 ZPBP

Column: mmc9.xlsx-FINAL_MCODE-Unnamed_4
Genes (113): ACKR3 ADRA2C AFF4 AHCTF1 AMOT ANKFY1 AP2A2 BCLAF1 BICD1 CACNA2D1 CACNB2 CACNB4 CBFB CCR2 CEP135 CEP55 CHD9 CLASP1 CLCN1 CNKSR2 DDX21 DDX3X DIAPH2 DNM1L EPB41 EPHA5 EPHA6 EPHA7 ERC1 ERG ERLIN2 FARP1 FGFR2 FMR1 FRS2 FXR1 G3BP1 GABRA2 GABRD GABRG1 GOSR2 GPC2 GPC5 GPC6 HIF1A HMGCR HNRNPA2B1 HS6ST3 IRS2 KCNH1 KCNH5 KCNQ2 KCNQ3 KCNQ5 KCNS2 KIDINS220 KIF14 KIF18A KIF1B KIF27 KIF3A KRAS LATS2 LPCAT1 LRRTM1 MAP4K4 MAP7D3 MAPK1 MGA MIB1 MTA3 NAPG NCOA3 NDST4 NFIB NPY2R NRXN1 NRXN3 OPRM1 PARD3 PCGF5 PIP4K2A PLEKHA7 PRKACB PTDSS1 QKI RAB43 RAB7A RAP1B RBP1 RC3H1 RC3H2 RCOR1 REST RHOJ RIC1 RIPK1 RNF2 RYBP SCN1A SEH1L SLC38A2 SRSF2 STX11 TAB2 TAX1BP1 TBK1 TBL1XR1 TEAD1 TRAF3 TRAK2 VAMP2 ZNF608
